Gene lists read by software from the paper's tables and supplementary files (Rummagene). Names were converted to human gene symbols, whatever the organism studied; row order is not kept.

Genes (669): LAMTOR2, SCNM1, OSGEP, GOLGA2, RPL13, FAM91A1, ARRB2, USP14, SHPRH, RPE, CDK5RAP3, RPL12, RELA, CFL1, DHX29, DENND4A, PDCD6IP, COPB1, MAPKAPK2, SMAD5, MAP7D1, CIB1, CD40, EZH1, PDK2, U2SURP, RNF167, ZFP14, SETX, MAN2A1, CNOT1, RPS20, ZCCHC17, NEDD8, DYNLL2, GMIP, MINDY1, FKBP11, EIF3CL, AP1S1, GOLGB1, KARS1, SBNO1, KRTCAP2, GPANK1, ZNF292, P2RY12, AAMP, HYPK, USP11, FGR, SEPSECS, UBL5, HINT2, IL27RA, TNFSF10, IDH3B, RPS5, DOCK11, KMT2E, MPST, BRMS1, FMNL3, CD22, RPL10, RPL23, SLC7A6OS, ADAM8, JMJD7, POLDIP3, SCAF11, IMPA2, SLC25A11, OGA, PPP1R9B, RPL10A, SH3BGRL3, ZEB2, RMND5A, RRP36, NBEA, IMP4, GRK6, SEMA4A, TNPO2, IST1, ATAD2B, CD48, TAP1, PRR14, PSMB10, C2CD2L, HSH2D, BRWD1, DYNC1H1, TIMM13, CD37, MED9, LGALS1, EIF2B4, RPS6, POLR2A, GSK3A, EIF2B5, UNC119, NDUFS3, DCTN3, PSMB8, ZNF410, SUPT5H, DTX3, MTX1, EFR3A, RPL37A, TADA3, NUCB1, FKBP2, RALGAPA1, KRAS, RPS11, RPS14, RABGAP1, MSANTD4, INPP5D, UPK3B, PIGC, AGER, IMPDH2, TASOR, YIF1A, FN3KRP, PRPF3, SDS, RGL2, TUBB1, RAD23A, PIH1D1, RPL35A, DDB1, UBXN1, HEATR1, UFD1, LCAT, DNTTIP2, LRP10, MAP3K12, TMEM147, PDS5A, KCTD11, EIF1AD, RRP7A, USF1, SLC7A7, YIPF3, RPL27A, ATP5F1B, RPS4X, CKB, TMEM265, SPI1, ANP32A, NUP43, CLASP2, CTSW, INPPL1, AAMDC, RASA2, EXOSC10, DGUOK, CASP8AP2, VPS28, FBL, ZNF263, EXOSC7, TSR2, ZBTB40, LRRN4CL, PRKAG1, CD19, BZW2, PTPRC, KMT2C, PREPL, FDFT1, WDR13, JAGN1, ATP6V1F, TMEM219, ARHGAP9, RFC1, NFKBID, IER2, VAMP8, LNPK, PSMD3, VAC14, TMEM170A, G3BP1, DCTN2, GUK1, AP1G2, TASOR2, LCORL, KLC4, FAM241A, GOT1, HECTD3, MRPL34, PPP1R18, GIGYF2, STK10, DEDD, RHOF, HINFP, CNIH1, PHYHD1, HCST, ACSF2, TRAPPC2L, SMARCD2, CREB3, TMEM256, ZDHHC17, SNRPD2, ARAF, MRPL37, NDUFB9, DBF4, USP24, DRAP1, TPM3, COMMD1, RPL18, FIS1, PFN1, YTHDF2, IL17RA, BTAF1, GMFG, PRR3, FCGRT, MYL6, IFI30, TJAP1, ENO1, NOSIP, CDK3, CAPNS1, UBE2W, CALCOCO1, PHIP, RPS3, B9D2, PRPF19, PPP4C, SLF2, PALS1, TLE3, DDX23, ABCF3, EIF3K, ANKLE1, TM9SF3, WDR6, SNAPC2, LGALS3BP, RIF1, DOK1, PSMB9, ERAS, THYN1, SKIC3, MASTL, DCAF11, EXOSC6, ZDHHC16, COX8A, BANF1, PPP2R1A, S100A13, CNN2, URM1, BRD2, SNX13, RASGRP4, NFAT5, RPS10, MAGED1, RPL32, IRF3, DNPH1, ALS2, ZBTB11, COPZ1, HMCES, MCM7, TMA7, RPS15, FHL3, SYNGR2, RACK1, MEPCE, WHR1, KLHL11, PTDSS1, PLP2, CHD3, COX4I1, GYPC, ELP5, ATP6V0D1, CTDNEP1, SDHAF1, SGSH, CCDC107, RPS3A, BABAM1, RPL35, ZNF692, EIF3F, ATF4, YIPF6, LTB, ZFYVE16, ITGA2B, IQGAP1, LIN37, SENP5, PBX2, TOMM7, CDC5L, UNC45A, OXA1L, NAIF1, RNASEH2A, GPX1, EIF4G3, CD2BP2, MFNG, SREBF2, TRAPPC1, TNFRSF13C, PPP1CA, GRN, PSMB4, ARAP2, RPL19, SPAST, STUB1, ZSWIM8, RAP1A, NAP1L4, TIPE2, ZBTB17, TESC, IRF9, REV3L, CHMP4A, PGAP2, AGBL5, CYFIP2, PSME3, PSME1, RPL21, NELFE, NXF1, MTMR9, CHMP6, SF3B2, PDS5B, SUPT16H, RNF125, LENG8, AMPD2, UBR1, RBM14, DHX16, SDHA, MRTO4, PREB, RPSA, SLC25A39, SLC6A4, TRIR, RASSF1, UBA52, HDAC3, CD79A, CSNK2B, MAP4K1, PKN1, ARHGAP25, RBCK1, KDM4C, CTSA, RPS13, CD52, KLHL24, PBRM1, JUND, COX6A1, TMEM106B, PRELID1, MAP2K2, UBA1, GSTK1, BID, FLNA, EMC6, DR1, SLC66A1, SIGIRR, RBM4, FTH1, TBK1, H2AJ, EIF3D, CYTH4, ITGA4, UBR3, NDUFV3, RPS8, ZFAND2B, RPS19, PALM, RPL18A, SLC25A44, ATP5ME, ERCC1, AQR, NDUFAF3, CHD1, PIGT, ADPRS, MRPL52, IPO5, VPS16, EXOC5, SMARCC2, NR3C1, NPAS2, RNF122, IPMK, RABEPK, EIF3I, FUNDC2, PUF60, PARK7, EMD, PPP2R5D, KRI1, VAV1, PQBP1, VEGFB, RPS2, E4F1, ZNF148, EBP, CALR, RPS27, BASP1, FCER1G, TAF6, MED1, RPL37, KRR1, MGAT2, RPL8, LDB1, PEA15, AATF, BROX, MAP3K14, CORO1A, GPSM3, DBNL, NUP214, HSD17B8, RPL29, PBXIP1, YTHDC2, VPS72, CERS5, IL2RG, DHX58, PIP4P1, ASCC3, MIEN1, DUS1L, USO1, HEATR5A, SRP72, PEX19, CHD2, EMC9, PFDN5, VAT1L, TRANK1, NUDT12, INTS11, RIPK3, G6PC3, B3GAT3, FGD3, GCC2, ERGIC3, ZMYM1, ZNF394, PSMC5, CAPRIN1, SMIM7, VPS25, TNF, RPS16, GAPDH, CYB5R4, COG6, PRPF4, SAP25, ZNF518A, SF3A2, DAXX, PHGDH, KNL1, CD82, ATP2A3, RPS7, HDGF, CTC1, PPP3R1, EMC10, TBXA2R, EEF1B2, WDR83OS, NUS1, SMG1, COPG1, EIF5, UXT, DDX39A, HECTD1, PSMG4, GRPEL1, BIRC6, AKAP11, DMTF1, RNF113A, SIT1, WAS, JAK3, CIITA, SGF29, PLCL2, GPI, ZBTB38, POLR1D, TBC1D10B, WWP1, IFIT2, ZNF574, RPL6, HSD17B10, RPL7L1, EML4, PTPN6, RPLP0, MIIP, NAA10, ETAA1, TCTA, NDUFAF8, HSPA13, RNF181, COMMD7, HDAC1, HYCC1, LARS2, ATP6V0B, DHX15, NXT2, RPL34, CDK10, SIPA1, RPS6KA3, YLPM1, PHB2, DCAF8, JTB, CPSF2, SPSB3, RPS21, PRDX2, RPS24, NDUFB10, DCLRE1C, NDUFS5, FAU, EI24, ZNF202, MRPL27, FTL, WWP2, RFTN1, KCND1, RETREG2, NRM, HDAC6, RPL27, EMP3, BOD1, PSMB3, B4GALT3, EIF4E2, CCDC32, GMPPB, FANCG, RPL13A, PNRC2, INTS2, VPS18, ZKSCAN8, POLR2G, DNAJB2, LANCL2, HMGA1, CYBB, IDH2, UBE2D3, DDB2, BPTF, PSENEN, FAR1, UBL3, UFC1, SYNGAP1, NHEJ1, RSAD1, NDUFB11, RASA1, NUFIP2, EIF4EBP3, DENND6A, ZBTB1, MTCH1, CTSZ, ELK4, NUDT2, PGAP3, BRWD3, RAD18, ACTR1A, RPL24, CD74, TSTD1, RPS15A, PSMD8, TRIM2, COA3, AP1M1, RELB, UGCG, AP2M1, PARVG, KXD1, SSR4, EGLN2, ING4, CHMP4B, FAM50A
Column: 41598_2020_73694_MOESM1_ESM.xlsx-Supplemental_Table_1-Unnamed_5
Caption: significant correlated expression levels (|r| > 0.98, FDR < 0.02, Fig. 2A, Supplementary Table **S1**)  Supplementary Table S1

Genes (666): USP34, RPS19BP1, CREB3, DCTN2, C5AR2, YLPM1, ZPR1, PPP1CA, RAB3GAP2, NDUFS5, NRM, ANKRD46, SLC7A6OS, MGAT4A, TMSB10, RRP7A, ACADVL, SP1, OTUB1, RPL21, SMC4, PARVG, UFD1, AURKAIP1, TBXA2R, MBNL1, RPS11, CPTP, COPZ1, PRCC, ENO1, PSMC5, ATF4, COMMD7, BZW1, JAGN1, POLR2I, KHNYN, VWA8, PSME2, FXR2, SLC50A1, EMC9, TFIP11, RPL34, COX14, POLR2G, MKI67, JARID2, CD2AP, GMIP, NPAT, IKBKB, RMND5B, NDUFS3, CHTOP, RPLP1, SGF29, ATM, CDC27, RALGAPA1, TINF2, WDR13, IFI35, TIPE2, ARHGDIB, ATP2A3, MRPL43, FAM219B, DLST, PGPEP1, ARCN1, ZZEF1, HYPK, LDB1, BANF1, LIN7C, DCAF1, SERTAD1, LCK, RRP12, DRAP1, CASP8AP2, BIRC6, AQR, VPS11, CALR, FTL, BDP1, CCDC32, KCTD11, NOSIP, RNF167, FKBP2, RFX7, PRKD3, ARHGAP9, RGL2, AKIRIN1, EIF3F, UBXN7, UGGT1, SBNO1, INPPL1, PSMB10, AKR1A1, DDX27, RPS14, TRAPPC8, RPS12, CALM3, RACK1, TMEM208, MATK, HSD17B10, TSTD1, TNFSF10, ANO6, UBAP2L, DNAJB2, FTH1, TFAM, CISD2, BRWD3, HDDC3, NMT1, GIT2, MAF1, AP5S1, ADAMTSL4, GAPDH, PIM2, SEC24C, RRAS2, SLC38A1, ATP5MF, HINT3, RPL32, PPP4R3B, PPIA, RHOT2, EIF1AD, RPS21, UBR3, SPSB3, SREBF2, RPL7L1, SF3B2, AKAP11, PLP2, NHEJ1, MTCH1, AMDHD2, PDS5B, PANK3, MEAF6, TNPO2, RASGRP2, UBR2, H2AJ, RPL18, EMD, RPL24, DDRGK1, QKI, RNF20, MRPL21, IRF9, ATP2B1, ADCK2, WWP2, FMNL1, TECR, DCTN3, RIMOC1, EIF2B5, CMTM7, REEP4, SLC38A5, RBM4, PSENEN, PEA15, EIF3D, COG8, PRELID1, SUPT16H, COX4I1, EEF1G, CTC1, ADGRG5, ERGIC3, POLDIP2, NEU1, RPSA, SETD2, SCAF11, POLR1D, CD79A, PIP4P1, ATG101, PABIR2, DR1, UTP14A, RB1, TOP2A, COX6A1, POLR2C, GMCL1, SSR2, RPS3, MYDGF, CHD9, PAAF1, RPS2, CPLANE1, CLASP2, RPL27A, AP2M1, RIC8A, PRR14, AP4E1, ATP6V0D1, EFR3A, PPP1CB, IRF3, RASSF1, WASL, ENTPD4, RIPK3, EIF4A1, NUCB1, ACP5, RPS20, UBN1, RIF1, USPL1, RPL7A, DHRS1, LENG8, ZDHHC16, ASPM, CNPY2, KRR1, DBNL, TMEM147, VPS13B, PNP, ELP5, GSTP1, JAK3, MYBL2, EIF3J, IFIT1, BROX, WDR25, SSR4, CCDC107, VSIR, RBMX, CUTA, PFDN5, HDAC6, CTSZ, HINFP, U2SURP, RPL10A, MED22, RPLP2, PAGR1, DDB1, AGBL5, RASGRP4, VPS72, UNC119, RPS5, SPI1, AAMDC, HSPA13, EI24, ARL6IP4, ABHD16A, UTP20, BAK1, G6PC3, HGS, TAOK3, MINPP1, HTT, FANCG, PRKAB1, PSMB3, REV3L, NACA, FGD3, KBTBD8, LGALS9, GEMIN7, SMG1, LTN1, RBCK1, SERGEF, RPS19, GHDC, KLHL24, EEF1B2, HSD17B8, ZNF644, FBXW4, USP24, RNF13, SH3GLB2, GRINA, CAPN10, USB1, RAD23A, OSGEP, SEMA4A, MOV10, PHB2, GRWD1, AP1S1, PUF60, INO80C, PIK3C2A, ATAD2, NLRC5, CTSF, NAIF1, TSR3, NPAS2, SLC25A11, CDK9, SH3BGRL3, MRPS12, COPS9, TLK1, PSMB8, RABEPK, PPP4C, TMEM219, TAF10, IL17RA, PSMC4, IFIT3, APPL1, GNPDA2, OXA1L, CD74, ZNF207, BBX, ACSF2, EEF2, HINT1, COMMD1, PTK2B, AP4M1, APAF1, RPL35A, PEX19, TCIRG1, SEC23IP, TARS2, WDR18, HMGA1, PRRC2A, THAP11, TNFRSF1A, RPL12, NUB1, BRD2, TASOR, HDAC3, RPS6, RPL13, ARAF, SIT1, NDUFS2, NDUFB11, HECTD1, CUEDC2, PDLIM1, EIF3L, ATP5F1B, UBA52, SYNCRIP, CNPPD1, TADA3, IMP4, ZC3H11A, ANKLE1, EIF3I, DGUOK, INTS2, PLXNA3, VPS4A, GMFG, CDK3, PFN1, RLF, GPANK1, MRPL54, IL2RG, RPL10, RPL26, SLC35A2, TRIR, UXT, WDR83OS, TRPV2, STUB1, EIF3K, CIZ1, FBL, EMP3, CAPNS1, PDK2, CPSF2, PEX13, MAP4K2, MTMR9, DDB2, RPS18, BPTF, CD37, SDHA, SRA1, PRPF19, SPIB, DCTN1, NXF1, TRIM28, BMS1, HSPB1, GRN, SNAPIN, AMT, CHMP1A, CTDNEP1, CAND1, SKIC3, STT3A, VAMP5, PCNP, AMN1, RPL19, RBM47, AAMP, NAA50, CTSA, GRK2, RPL13A, NDUFV3, MUS81, HINT2, PEX16, MRPL52, TMEM134, SRRT, HK1, CTSW, SLC25A39, USF1, DOCK11, PHGDH, RELA, PSMB4, EIF1, NAE1, IER2, ZBTB11, SNRPD2, DGKD, INTS11, BOD1L1, GALNT7, HDHD3, MAP2K2, DHFR, STAT6, RHOG, FCER1G, RALGAPB, PHF23, DMXL1, TAGLN2, TDG, SLK, RBL1, KMT2B, CYBC1, RPL6, PBX2, CLASRP, WHR1, AGPAT1, ADAM9, PTMA, RETREG2, ABI3, PREPL, ACSS2, CHML, PBXIP1, PTDSS1, COPG1, TTC7A, DPCD, EBP, UBR1, ELK4, LGALS3BP, RPS13, PKN1, MRPL34, SETDB1, TMX2, TSR2, SHPRH, CFL1, TXNDC9, TBC1D10B, EIF3G, TRAFD1, EEA1, ZMYM3, NFKBID, SLC52A2, HCST, RPL14, PRDX2, PPP2R1A, TMEM167B, KXD1, TMED9, ATP5MC2, MAP3K14, ERAS, LAMTOR2, RPL35, EP300, PPP2R5D, MAP3K12, MED11, PDS5A, ATP5MG, BABAM1, RPS10, RPS24, MTX1, ATL3, ADSL, CNTRL, CCT3, GPR132, CD19, DCAF8, MIA, MPIG6B, DNAJC13, DHX16, ARID3A, UBXN1, TTC3, TMPO, SASS6, RPL27, RPL37, SBDS, RNASEH2A, PSMD2, CASP6, DRG2, POGLUT1, KDM6A, SUPT5H, SRP68, SCAMP3, N4BP2, BRAP, ZNF329, IL1B, RFC1, INPP5D, PREB, PPT2, ATF6B, SPEN, TMEM259, ZMYM4, SLC44A2, RPL18A, RNF113A, GYPC, RPS16, RPL3, VPS16, SLC25A20, ZC3H10, UROD, MAGED1, GUK1, ARHGEF2, CORO1A, FUNDC2, RPS7, SIGIRR, MEPCE, BET1L, ZNF570, PTPN6, TAP1, TJAP1, NUDC, RPLP0, PGAP2, SLF2, RPS8, G2E3, TNFRSF13C, CD52, AP1G2, CA9, CYTIP, WWP1, MRPL10, FABP3, C2CD2L, ANP32A, KPNB1, ATOX1, CDC14B, VPS8, TTBK2, POLR2E, FEN1, NELFE, VTI1B, CPSF1, MFNG, MARCKS, COPS6, TMEM256, MTHFR, ZFYVE19, MCM3AP, ITGA2B, RASA1, RFTN1, NT5C3A, SLC7A7, EXOSC7, LCAT, KRTCAP2, THYN1, TFEB, MYL6, CPSF4, PIH1D1, UTRN, CLK2, OGG1, UBP1, UBA1, TRAPPC2L, SMARCD2, RPS27
Column: 41598_2020_73694_MOESM1_ESM.xlsx-Supplemental_Table_1-Unnamed_6
Caption: significant correlated expression levels (|r| > 0.98, FDR < 0.02, Fig. 2A, Supplementary Table **S1**)  Supplementary Table S1

Genes (14): BMPR2, GMNN, ESCO2, ZBTB38, RUNX2, GATA3, BMPR1A, SMC3, ACVR2A, DSCC1, CCDC88A, PCNA, USP37, SMAD5
Column: 41598_2020_73694_MOESM10_ESM.xlsx-Supplemental_Table_10-Unnamed_10
Caption: of DNA replication” and “cellular response to BMP stimulus” (FDR < 0.1, Supplementary Table **S10**)  Supplementary Table S10

Genes (5): MACROH2A2, RNF2, PIAS1, HOXB3, NR1D1
Column: 41598_2020_73694_MOESM5_ESM.xlsx-Supplemental_Table_5-Unnamed_10
Caption: polymerase II” (FDR < 0.1, see Fig. 2E for selected genes and Supplementary Table **S5**)  Supplementary Table S5

Genes (77): MINDY3, SERPINE2, ADAM19, RPS29, RPS15A, NRIP3, MRPL10, TBL1X, RPL18A, MRPL52, PSMB9, USP4, RPL3, MRPS30, EIF6, DPEP2, EIF4E3, AMZ2, UCHL3, FAU, CTSZ, ATG4A, EIF4E2, RPS27, NLN, ATG4B, EIF3K, MIPEP, ASRGL1, RPS16, MRPS18C, RPS20, EIF3D, RPL39, RPL26, VARS1, SENP3, CTSA, UQCRC1, MMP19, RPS15, RHBDD2, RPL21, PMPCA, ZRANB1, NUDT16, CTSF, EIF2B2, RPL30, IMMP2L, RPL37, PSMB3, USP42, RPL5, RPL13, EEF1B2, RPL24, TARS3, TARS1, ATG4D, MRPL9, RPL10, RPS17, RPS7, RPS12, PSMB8, PSMB4, CASP4, RPL27, RPL14, RPS19, RPS4X, PSMB5, SRRT, AGBL5, EIF1, C1R
Column: 41598_2020_73694_MOESM4_ESM.xlsx-Supplemental_Table_4-Unnamed_10
Caption: 52 genes, FDR < 0.1, see Fig. 2D for selected genes and Supplementary Table **S4**  Supplementary Table S4

Genes (11): CLK1, TBK1, FBF1, TMEM67, USP16, ROM1, GSN, EHD1, CDK10, STK40, VRK2
Column: 41598_2020_73694_MOESM7_ESM.xlsx-Supplemental_Table_7-Unnamed_10
Caption: namely: “peptidyl-threonine phosphorylation”, “cilium assembly” and “regulation of gene expression” (Fig. 3A, Supplementary Table **S7**)  Supplementary Table S7

Genes (77): MYD88, NDUFAF3, DDIT3, MRPL37, CD19, RPL27A, STX3, EIF3D, RPS28, NDUFAF8, MRPL52, IRF7, RPS4X, RPS21, RPL36AL, CTNNBIP1, CXCL16, RPL13, NDUFA5, MRPS11, RPL11, NDUFB3, WFS1, SARS2, RPL13A, MRPL27, MRPS17, ADAM8, NDUFAB1, NDUFAF5, RPS24, MRPL13, RPS3A, EEF2, NDUFB8, RPL34, RPL39, MRPS12, RPS17, RPL36, EGLN1, TRIB1, EIF3M, EIF3K, MRPL11, SIGIRR, RPL35A, RPL21, TUFM, DMAC2, NDUFB9, RPS26, FCER1G, WWP2, NDUFA2, EIF3H, RPS15A, NDUFA8, RPL23, MAD2L2, CD74, ID3, NDUFA1, RPS4Y1, RPS13, PHB2, RPS8, PIM1, FAU, MRPS23, MRPL4, MRPL21, CCL4, MRPL9, RPS5, NDUFS5, RPL38
Column: 41598_2020_73694_MOESM9_ESM.xlsx-Supplemental_Table_9-Unnamed_10
Caption: “lymphocyte chemotaxis” and “mitochondrial respiratory chain complex I assembly” (FDR < 0.1, Supplementary Table **S9**)  Supplementary Table S9

Genes (95): MARCKSL1, UBE2L3, RNF14, CCL16, ZNF579, EHD1, FBF1, ROM1, UBE2Q2, RESF1, NDUFAF6, PTGR2, VRK2, HAUS3, FBXO15, NAF1, ZGPAT, TRAF3, HACD3, CLK1, RUFY2, SAYSD1, AMN1, POLR3F, MIDN, ERI2, RAB14, CCDC82, SREBF1, TST, CBLL1, FCAR, NUFIP1, CFL2, ZPBP2, PPIG, MAP10, ARFGEF1, DEDD2, LARP7, SBNO2, RBM43, RAB3D, NFAM1, ORAI1, GZMB, DHRS3, TRIM23, LSP1, SCN11A, PFDN1, RPL36, NSFL1C, CYP51A1, UBE3A, ATP13A2, CFP, VNN2, DONSON, HAUS6, TBK1, NAE1, EFHD2, SLC19A2, RMI1, TAF1D, USP16, TMEM67, STAP1, FKBP14, SENP6, TMEM219, POLRMT, NSRP1, ISG20, GSN, TRIM34, SPI1, CDK10, SNX16, ARMCX5, NFE2, TBC1D17, GAS2L3, HSD17B12, CSF3R, KRIT1, PLEKHO1, PROCA1, METTL14, GNPNAT1, STK40, ERCC6L2, ADCK5, SPAST
Column: 41598_2020_73694_MOESM6_ESM.xlsx-Supplemental_Table_6-Unnamed_4
Caption: Fig. S2 that were formed by 106 protein-coding genes and 33 miRNAs (Supplementary Table **S6**)  Supplementary Table S6

Genes (64): ARAP3, ALG3, TNFRSF17, SDS, ISG20, TNFRSF1A, TBC1D10B, PTPN7, WLS, RPS15, MOCS1, TIAM2, S100A12, DUSP2, LIPT2, NFE2, ANKRD29, IFNGR2, EMC7, NCF1, RHOG, SDCBP, MARCKSL1, IFIT2, CEP164, CTH, IL5RA, ABHD2, GZMB, PBX2, AMIGO2, VSIR, KDM6B, SRPRB, CDCA8, ALG1, AMPD3, JAML, PPAT, SPRY2, CORO2A, ARG2, PLEKHO1, HRH2, MGAT4D, RPL28, SERINC2, NAPA, CSF3R, TMEM14A, RPL36, TREM2, IFT25, AKR7A2, DEPDC7, MGAM, PPDPF, SLC2A9, PGGHG, LSP1, LTB, ARPC1B, CPB2, SAMD4B
Column: 41598_2020_73694_MOESM12_ESM.xlsx-Supplemental_Table_12-Unnamed_10
Caption: NB-preg versus non-pregnant heifers, respectively (eFDR ≤ 0.05, Fig. 4A, Supplementary Tables S11 and **S12**)  Supplementary Table S12

Genes (6): ARAP3, NCF1, PGGHG, GZMB, TIAM2, TNFRSF17
Column: 41598_2020_73694_MOESM12_ESM.xlsx-Supplemental_Table_12-Unnamed_12
Caption: NB-preg versus non-pregnant heifers, respectively (eFDR ≤ 0.05, Fig. 4A, Supplementary Tables S11 and **S12**)  Supplementary Table S12

Genes (54): NLRP1, NCF1, DAGLB, BCL7C, NYX, MNS1, STK40, RARA, ALOX5AP, DUSP2, TERF2IP, GPAT3, SLC25A33, PMF1, RAB3D, RAB31, ADGRE3, HSPH1, WLS, NFE2, OR12D2, KLRC1, JAML, ZC3H11A, MS4A8, AMPD3, VNN2, RGS2, ISG20, SCARB1, MGAM, PLEKHO1, ARAP3, MCTP2, MIDN, CSF3R, ENKUR, KDM6B, CEP164, CDA, CREM, ARG2, ALPK1, PPP1R3B, MGAT4D, BST1, LSP1, SPRY2, CORO2A, NUF2, IL1RN, ARPC1B, NFAM1, MISP3
Column: 41598_2020_73694_MOESM11_ESM.xlsx-Supplemental_Table_11-Unnamed_10
Caption: non-pregnant, and NB-preg versus non-pregnant heifers, respectively (eFDR ≤ 0.05, Fig. 4A, Supplementary Tables **S11**)  Supplementary Table S11

Paper: PMC7544915 (part 2 of 2)
